Paper: PMC12214497 (part 2 of 2)
Gene lists read by software from the paper's tables and supplementary files (Rummagene). Names were converted to human gene symbols, whatever the organism studied; row order is not kept.

Column: 41598_2025_6602_MOESM3_ESM.xlsx-Trends_bulk_RNAseq-Unnamed_21
Genes (314): CENPH, ZNF385B, BARX1, BAMBI, NRP2, BOD1, ATP2C2, NXPH2, PTPN5, GSTCD, H2BC9, BIRC5, VWDE, SEPTIN9, ST8SIA6, RPL8, SPC24, CMSS1, ANKRD63, AURKB, CALN1, SLC16A9, BMPR1A, MLF1, ANP32A, FANCE, CPVL, SYNPO, DEK, PKM, BBS9, TFAP4, LCLAT1, CCKBR, SINHCAF, NT5DC1, NOCT, ZNF695, STAC, DBF4B, SLC7A2, RNF125, OTX2, HMMR, TERT, POLA2, CENPF, CHSY1, COPRS, GRIN2A, SAE1, WIF1, CENPQ, DHTKD1, ERCC2, RAB20, PRIM1, CTTNBP2, AIPL1, ACAN, SLC25A21, MOCS1, YBX3, SLC25A15, CERS2, NT5C, FANCG, UPF3B, MELK, XPO1, SIGMAR1, DDIT4L, FANCI, ALDH3A2, DEPDC1, CBX5, MOGAT3, DHRS2, CA10, ARHGAP45, ZNF682, ANO2, COL26A1, SLC26A6, COL6A3, PFKFB3, CCDC77, PGAM1, CPS1, NUP210, LRRC8C, RAD51AP1, AURKA, DIAPH3, CDH15, SDC2, SLC35F2, TPX2, N4BP3, GLO1, KDM6A, KIF22, CACNA2D3, CLDN10, CENPE, ALDH1L1, PTPN13, BCKDHB, KLHL12, ADAMTS20, STC2, CRIP3, FOXI2, SGO2, LEFTY2, RTKN2, MCC, SLC8A2, CTSV, CIB2, IGSF21, HDHD5, NDC80, SACK1D, ZGRF1, HJURP, EDNRA, CENPW, RUBCNL, DOCK1, FBXO5, FST, KNTC1, ZC3H7B, FOXA3, CHP1, ADCY8, FXN, ZNF331, SPAG5, POU4F1, ZNF217, SLC51B, ALDH7A1, PLIN5, GCAT, TCF24, H4C2, ATAD5, HK1, EPB41L2, ADM, CDC20, DQX1, MAPKAPK3, E2F7, PGAM4, SMYD4, SLC2A14, SERPINI1, PCOLCE2, CREB3L3, OXCT2, WEE1, LSM4, LIN28B, GPR19, TPI1, BLMH, ARID3B, ADAMTS19, ASPHD2, SLC4A2, MATN3, C1orf210, TXNRD2, H3C10, CIT, GPC3, CENPK, GYG2, PRR15, KIF14, SAV1, C18orf54, CTNNAL1, ANKRD27, ORC6, TSGA10IP, TRIP6, SGO1, CDC25C, OTULINL, ALDH6A1, TTK, PTPN14, PRR11, IRF4, ENO1, CSRP2, PAMR1, CKS1B, ROR2, CAVIN4, PLK1, NUDT15, THSD7B, GPR160, ANKRD33B, SLC27A2, MICB, PIM1, CCDC24, ACE, TEAD4, ZFR2, MTMR2, ISCA1, SERINC5, GNA14, PRRX2, SBK2, DEPDC1B, SLC22A31, PDCD2L, STOM, STOML2, GLT1D1, MCOLN2, KIF15, TET1, PCNX2, PRDM5, EIF2S3, ID1, L2HGDH, EDIL3, TMEM209, TMEM97, STRN, EPO, SMS, KIF4A, SPTSSB, COCH, SELENOV, AJUBA, SPMIP5, SPRY1, FZD5, FAM117A, NR6A1, MTFP1, MRPL45, RPS9, SBK3, NMU, CHTF18, FHIP1A, UGT3A1, RHNO1, BRIP1, WFIKKN1, LIN28A, FIRRM, TLN2, SOX13, DLGAP5, GRM4, KDM2B, REX1BD, TIMELESS, SCML2, C5orf34, PIF1, GLP1R, SMOC2, CWC27, KNL1, NEMP1, EMB, C6orf141, LDHB, DCP2, TMEM52, KIT, PPP1CC, SLC6A11, TAF9B, CHEK2, COL6A5, ZNF726, RASAL1, PCDH11X, NXPH3, KIF20B, FGF8, CCDC150, EGLN3, IGSF1, ARID3A, GLDC, PDE3A, EXOSC8, POLD1, NKAIN1, GAPDH, VGLL2, MYLK, GRB14, MTBP, CPNE4, ASTN2, NCAPG

Column: 41598_2025_6602_MOESM3_ESM.xlsx-Trends_bulk_RNAseq-Unnamed_31
Genes (193): CRMP1, SLC25A48, RGS7, FAIM2, PNMA5, TULP2, GRIK3, MFSD6L, BCL11A, ATP1A3, PLAAT4, UNC13D, MEGF10, SNTG1, PCSK1, CRYM, CDH26, CUX2, ACP5, ACSL6, PCDHB1, PCDH8, GDF3, IGSF10, PLPPR2, EEF1A2, TTC22, KIF5C, FBLL1, BICDL1, WNK2, NCAN, PLA2R1, DEGS1, SLC12A8, LIMD2, ECEL1, ACSBG1, OLFM1, THBS2, CLU, PXDNL, PGBD5, RPS6KL1, POU2F2, BICDL2, SCG2, ELMO3, RNASEH2B, POU3F4, ZIC3, SYP, ETNPPL, AMER3, GNA15, GNAO1, GALNT9, TBC1D8B, TMPRSS9, TMEM151B, NPR1, IKBKE, PLBD1, GABRG1, CBLN1, SRMS, OLIG3, OR56A1, BHMT, LRFN2, CD53, MT1M, TPRN, CARMIL3, SGTB, MMP15, RNF212, ST8SIA3, APOBEC3B, CHGB, PMEPA1, NPHS1, GDA, SACK1E, TRIM47, ATCAY, MAPK8IP1, SSNA1, C3, ZNF311, TMEM151A, BSN, CDR2L, WFIKKN2, JAKMIP2, TUBB4A, PLA2G4C, PNPLA3, APCDD1L, DCLK1, FAM149A, VIL1, C1S, GDAP1L1, ADCY5, NR1H2, PNMA6A, DES, MAPK8IP2, RGS7BP, PTPRN, REPS2, ACTL6B, ACOT12, OXLD1, CYLD, MGAT4C, TMEM268, GJB4, CHGA, CADPS, SCN1A, C1orf226, LRP8, TM4SF1, CACNA1H, KCNQ2, SYT2, COL4A4, PLPPR4, CRYBB1, SLCO3A1, MFAP4, COL8A2, LRAT, MX1, LCN2, GABRG2, ATG101, TMEM158, ANO1, KLF7, PSTPIP1, WFDC1, NFKBIZ, PNMA3, LHX5, NPAS4, NFASC, LYPD5, PCYT1B, IGSF8, CORO1A, STAT6, ARHGEF6, HEYL, GAP43, ZNF619, UNC13A, SEZ6, AGPAT2, SLC37A1, ACVRL1, CKB, VILL, BCL11B, GPR143, DISP3, PTPRN2, SYT5, SV2B, PROKR2, SLC13A3, NACAD, SLC5A12, CYP2A13, MUC4, KCNK5, SRRM3, HRC, FAM20C, KIF5A, RPRML, MANEAL, PSMB8, PKP1, SLC35D3, ITM2A, KREMEN2, PDE2A, DHX58, NMI, BST1

Column: 41598_2025_6602_MOESM4_ESM.xlsx-RNAseq_TFs-Unnamed_1
Genes (44): TBX15, FOXJ1, PRDM1, TBX5, GATA5, HMGA2, TLX1, NKX2-5, ZKSCAN8, EMX1, SNAI2, TBX3, HAND1, EPAS1, IRX1, ISL1, ZNF521, ARID3C, SP5, SP8, ETV5, ZNF124, LMX1B, ZNF385A, NFIL3, AHDC1, TEAD3, PRDM6, BNC1, GRHL2, ALX1, TFAP2A, IRX5, IRX3, ZNF395, ALX4, TWIST1, DLX3, ZNF664, DZIP1, GATA6, HMX3, ZNF558, KLF3

Column: 41598_2025_6602_MOESM4_ESM.xlsx-RNAseq_TFs-Unnamed_5
Genes (131): FOXN4, LCORL, MAF, VAX1, ZFPM2, ZFP37, ELF5, ZNF333, PAX3, NR2F1, MEIS1, ZEB2, SMAD3, FOXL1, MBNL2, SATB1, ZNF654, RFX2, ZSCAN18, BHLHE40, ZBTB10, HIVEP2, ZNF706, DLX6, ZNF83, HSF4, ZNF503, NFAT5, SIX3, NFATC2, FOXG1, ZNF248, DLX5, TMF1, DMRT3, ZBTB8B, BCL6, THAP2, MXD3, RAX, PLAGL1, HOXA1, TET2, ZNF692, CRX, ZSCAN9, TFAP2B, MEIS3, RFX3, MAFF, NR2E1, ZNF536, ZNF467, FOXO3, RARA, FOSL2, IKZF2, RARB, ESRRG, MSX2, DBP, PKNOX2, FOXK1, NR2F2, DMRTA1, SOX3, EBF2, FOXC1, SOX1, SOX6, DACH1, PAX6, ZBTB18, PRDM16, GLI3, ZNF148, PURG, BHLHE41, ZNF91, RELA, MTERF2, LEF1, PAX8, LHX2, THRA, ZNF624, FOXP4, SMAD9, SOX5, FOXP1, SOX11, CXXC4, DBX2, MEIS2, EBF4, ZNF438, TP63, ZFHX4, HMBOX1, ZNF704, ZNF516, PROX1, PAX2, ZEB1, HSF2, OTX1, SIX6, RXRB, HES7, TSHZ2, CSRNP3, KLF9, HEY1, ZFHX3, EMX2, CREB5, ZNF433, AHR, ZNF514, NFATC4, SIX1, SOX9, MITF, MXD1, ZNF343, ZBTB16, PLAG1, ATOH8, HES5, ZBTB5, SCMH1

Column: 41598_2025_6602_MOESM4_ESM.xlsx-RNAseq_TFs-Unnamed_9
Genes (109): ONECUT1, PURA, HOXB2, SP6, ZNF436, CEBPD, TBX2, RXRG, KCNIP3, FOXP2, MECOM, BARX2, POU3F2, SETBP1, ZHX1, TBR1, KLF10, ZFP30, NFKB1, ZIC1, NEUROD1, ZNF750, RUNX2, FOXA1, ZBTB41, ZNF25, TSHZ1, ZNF800, CSRNP1, ZIC4, EGR3, UNCX, ZNF285, HOXB1, ZNF440, HES2, DPF3, CEBPA, ELF3, LHX9, CDX1, ARNT2, IRF8, ZNF641, XPA, POU3F3, SOX4, GRHL1, NEUROD4, ZBTB20, SETDB2, GLIS3, NR4A3, JUNB, ZNF491, PPARG, GTF2IRD2B, HES1, GSX2, NEUROG1, HOXA2, ZNF540, LMX1A, ZNF224, ZNF518B, GRHL3, MYRF, ZNF250, PITX1, HIVEP3, ZKSCAN1, ZNF804A, TBX20, ASCL1, ZNF286A, ZBTB33, MEOX1, TRPS1, ZBTB7C, DMRTA2, ZNF441, MEF2C, MAFB, NKX2-3, MSX1, GCM1, PRRX1, ZNF823, ZNF337, RORB, FOXN1, DLX2, RUNX1, VAX2, NPAS3, DLX1, ZNF703, IRF6, VSX2, STAT2, ZNF474, ARID5B, GATA3, MXD4, KLF5, HMX1, EBF3, FEZF2, EEA1

Column: 41598_2025_6602_MOESM4_ESM.xlsx-RNAseq_TFs-Unnamed_13
Genes (49): HOXB5, OTP, RFX4, SP100, FOS, NHLH2, SIM1, HOXA3, HOXB4, NHLH1, SCRT2, POU6F1, HOXD4, SCML4, IRF1, EGR1, NFIA, HOXB7, ARX, TFEC, HOXB8, HES6, OLIG1, MYT1L, NR4A2, HOXB6, PRDM12, PRDM13, OLIG2, ST18, DBX1, SP9, SP140L, JUN, INSM2, NEUROG2, ZBTB38, OSR2, HOXA5, HOXC4, BATF, PAX5, ONECUT2, EHF, BHLHE22, HOXB3, PRDM8, ATOH7, MYT1

Column: 41598_2025_6602_MOESM4_ESM.xlsx-RNAseq_TFs-Unnamed_17
Genes (28): LIN28B, TEAD4, ZNF217, LIN28A, PRRX2, FOXI2, SOX13, BARX1, E2F7, YBX3, PRDM5, NR6A1, KDM2B, ARID3B, CREB3L3, TET1, IRF4, POU4F1, TFAP4, ZNF726, OTX2, ARID3A, TCF24, ZNF385B, ZNF331, ZNF682, ZNF695, FOXA3

Column: 41598_2025_6602_MOESM4_ESM.xlsx-RNAseq_TFs-Unnamed_21
Genes (223): ZNF691, TCF7L1, NAIF1, AKNA, NFYB, ZNF462, ZNF544, TCF7L2, SPIB, SREBF1, ATF5, KCMF1, ZNF397, BNC2, ZNF146, AIRE, RORC, NOTO, ZNF836, ZNF107, MAFG, ZNF134, GATAD2A, ZNF616, ZBTB46, ZNF232, ZNF296, TFCP2L1, TCF3, SOX10, NPAS1, ZNF202, LHX4, ARGFX, FOXM1, ATOH1, ZNF594, ZSCAN21, NANOGP8, ZNF90, ZNF85, SALL1, FOXO1, SOX15, CBX2, NACC2, ZNF215, TFDP1, MSC, ZNF850, ZNF100, TTF1, ZNF829, ZNF721, SRF, ZNF681, ZNF33B, SALL2, ZNF425, BHLHA15, ZNF239, RBPJL, AR, MLXIPL, ZNF569, PHF20, ZNF530, PRDM14, ZNF485, ZFP42, ZNF644, MKX, SOX21, SP4, ZNF765, GLYR1, ZNF367, SOX2, ZNF620, ZNF525, ZNF551, IRX2, ZKSCAN3, KLF15, SALL3, ZNF195, ZFP82, PATZ1, ZNF470, MYCN, ETV4, ZNF92, TEAD2, ZFP3, RFX1, SOX12, HHEX, ZNF860, UBP1, ARHGAP35, ZNF589, ADNP2, ZNF267, ZFHX2, ZNF649, VENTX, ZNF66, ZNF883, ZNF281, ZNF69, ZBTB2, FOXI3, MYBL2, ZNF852, NKX1-2, ZBTB7B, MGA, ZNF121, MYC, ZNF845, SOHLH2, BPTF, ZNF771, ZFP41, DNMT1, POU5F1, ZNF778, E2F3, ZBTB3, SKIL, BMAL2, DPF1, IRF3, ZNF75D, E2F8, ZNF730, ZBTB24, ZMAT4, THAP11, PA2G4, REST, ZNF708, NFE2L1, PRR12, SNAI3, ZNF138, LHX6, ZNF749, ZNF398, CEBPG, FOXN3, ZBTB39, THYN1, FBXL19, YBX2, ZNF878, KLF16, ZNF605, NR1I2, ZNF648, LTF, ZNF532, YBX1, ZNF678, TERF1, ZNF613, ZNF572, ZNF814, ZSCAN10, TGIF1, TP53, GLI2, ETV1, CHCHD3, PIN1, ZNF770, FOXD3, MYB, ZNF483, ZNF43, ETV3L, POU5F1B, ZNF512B, FOXH1, KLF2, KLF1, ZNF486, HES3, HEY2, TFCP2, HMGA1, TFE3, ZNF587B, ETS1, ZNF813, NANOG, ZNF614, ZIK1, ZNF273, ZNF93, BCL6B, TCF15, HIF1A, BMAL1, E2F1, CTCF, GLI1, ELK1, ZNF607, ZNF718, HNF4G, ZNF687, TCFL5, CEBPZ, ZNF48, BATF2, HESX1, RARG, ZNF578, SALL4, ZNF560, ZNF732, ZNF101

Column: 41598_2025_6602_MOESM4_ESM.xlsx-RNAseq_TFs-Unnamed_25
Genes (15): NPAS4, CUX2, NR1H2, POU3F4, POU2F2, ZIC3, HEYL, ZNF619, OLIG3, LHX5, KLF7, STAT6, ZNF311, BCL11B, BCL11A

Column: 41598_2025_6602_MOESM6_ESM.xlsx-Cornea-Gene
Genes (70): TAGLN, COL1A2, HES1, COL3A1, CDH19, S100A8, KRT3, TACSTD2, S100A9, CLDN1, COL4A2, HES5, PDK4, KRT78, KRT13, PDGFC, KRT24, MUC22, FBLN1, LUM, SLC11A2, KRT18, GJB6, COL1A1, MGARP, KRT12, KRT15, TGFBI, EGR1, MUC16, MUC1, KRT19, IGFBP3, KRT7, KRT8, MMP3, PAX6, MSX1, KRT14, KRT4, AREG, GJA1, CA3, KDR, THBS1, ACTA2, KERA, CXADR, MUC21, MUC20, CLDN4, BMP2, ENTPD1, BCAS1, MUC15, KRT6A, LAMA3, MUC4, OGN, ENTPD2, LYPD2, MME, CDH1, EHF, LCN2, ANGPTL7, KRT10, RARRES1, ALDH3A1, WFDC2

Column: 41598_2025_6602_MOESM6_ESM.xlsx-LESC-Gene
Genes (27): ABCG2, KRT12, GJA1, ITGA6, GPHA2, CA1, A2M, TCF4, ENO1, SOX17, ITGA9, TP63, ITGB1, CXCL14, PAX6, GJA8, CEBPD, S100A2, MITF, TSPAN7, ITGB4, TXNIP, CPVL, KRT14, EGFR, KRT15, KRT3

Column: 41598_2025_6602_MOESM6_ESM.xlsx-TA_cells-Gene
Genes (19): ITGA9, CD109, BCAM, RRM2, GJA1, UBE2C, PAX6, ENO1, CENPA, TOP2A, PLK1, KRT19, PBK, MKI67, NUSAP1, TXNIP, TK1, BIRC5, CENPF

Column: 41598_2025_6602_MOESM6_ESM.xlsx-CSSC-Gene
Genes (8): KIT, CD34, NOTCH1, BMI1, MMP3, PAX6, FHL1, ABCG2

Column: 41598_2025_6602_MOESM6_ESM.xlsx-Vasculature-Gene
Genes (24): AQP1, JAG1, ANGPT2, LAMA2, CDH5, ITGA1, TRPC4, POSTN, PROX1, THY1, COL15A1, ACTN1, SELE, KDR, CCBE1, RGS6, ID4, ALPL, PDPN, ID1, NOTCH3, ANGPT1, ADCY3, TRPC6

Column: 41598_2025_6602_MOESM6_ESM.xlsx-POM_derivtives-Gene
Genes (74): KCNIP1, FOXD3, NECTIN3, SLC35G1, CACNA1E, PDPN, BMP5, TMEM178A, APOD, AQP1, COL9A3, WIF1, LRP2, MYOC, RARRES1, C7, NEB, ATP1A2, MYH11, TYR, MGP, LTBP1, SOX10, CRB1, CEMIP, LMX1B, PDE1C, TFAP2B, ACTA2, ENPP2, FOXC1, SLC7A6, SLC24A5, DES, MICAL2, GLIS1, PITX1, SLC23A2, SLC4A10, PI16, SLC38A11, SLC4A4, ATP6V1C2, TBX1, MYL9, IGFBP5, NELL2, PITX2, TFAP2A, UNC5D, MDGA2, OPTC, NALF1, NGFR, DCT, PAX3, MITF, TPM2, MECOM, PAX6, ADAM12, EDNRB, CCBE1, CHRM3, CDH23, SLC7A2, ETNPPL, COL9A1, SLC9B2, TFAP2C, FOXC2, DCN, BEST2, KCNJ8

Column: 41598_2025_6602_MOESM6_ESM.xlsx-Early_optic_cup_RPCs-Gene
Genes (88): TFPI2, CPAMD8, VSX1, RAX, KCNJ8, ATP6V1C2, GJA1, HES6, SLC38A11, RORB, TF, OTX2, NR2F1, SLC38A8, CDH6, SIX3, PAX6, ID3, FABP7, ASCL1, ONECUT1, LRP2, ALDH1A1, WNT2B, RAB38, ZIC1, SLC3A2, CALB1, HES1, TYRP1, OPTC, DHRS3, NEUROD1, DAPL1, CKB, COL9A2, NCCRP1, GSTP1, FGF19, TPM2, SGK1, TRPM1, SLC7A6, RELN, TRPM3, ASAH1, ALDH1A3, SPON1, GABRG3, SLC7A2, BMP5, PMEL, MAB21L1, CCBE1, COL18A1, SERPINF1, HMX1, CRX, TBX3, DLL3, SOX2, COL9A3, WFDC1, TYR, SIX6, NEBL, ITM2B, VSX2, TFAP2A, NECAB2, DCT, SLC7A5, LHX2, GNG11, FLT1, PRDM13, HES5, ID1, ATOH7, RDH10, ZIC2, HSD17B2, MECOM, MDK, HMGA1, SFRP2, COL9A1, PTF1A

Column: 41598_2025_6602_MOESM6_ESM.xlsx-RPE-Gene
Genes (14): PAX6, MITF, RLBP1, DCT, BEST1, SERPINF1, TYR, OTX2, MLANA, PAX3, LRAT, PMEL, TYRP1, RPE65

Column: 41598_2025_6602_MOESM6_ESM.xlsx-Neuronal-Gene
Genes (70): HES5, PDE6G, SOX21, GNAT2, VSX1, TUBB3, POU3F2, NEUROG2, NRL, SOX1, OPN1SW, GAD1, OTX2, GAP43, POU3F3, PTF1A, MAP2, SAG, MYT1L, CAMK2B, NEFL, MEIS2, NR2E3, EMX2, ONECUT2, SOX2, THRB, TRPM1, NCAM1, PPEF2, CLU, EBF3, PROX1, GLUL, C1QL2, GAD2, SNCG, VSX2, RAX2, CUX2, ELAVL2, NEUROD4, TMEM215, HEY2, SLC17A6, PAX6, RFX4, CRX, NEFM, TFAP2A, FOXN4, GRM6, PDE6A, APOE, LHX9, ELAVL4, POU4F2, LHX1, ONECUT3, HES1, ASCL1, PLP1, ATOH7, ONECUT1, DCX, ISL1, NEUROD1, PDC, OPN1MW, RLBP1

Column: 41598_2025_6602_MOESM6_ESM.xlsx-Lens-Gene
Genes (23): CRYBA2, JAG1, CRYGS, SLC1A2, CRYBB2, GPR160, NAP1L4, CRYBB1, CRYGD, FOXE3, CRYAB, PAX6, BACH2, CRYBA1, CRYAA, PROX1, UCHL1, CAV1, CRYGC, CRYBA4, PITX3, ATP8B4, CRYBB3

Column: 41598_2025_6602_MOESM6_ESM.xlsx-Undifferentiated_proliferating-Gene
Genes (30): DPPA2, BIRC5, UBE2C, NANOG, OTX2, CCNB1, UTF1, LIN28A, KLF5, TBX3, CXCL5, ZFP42, MYC, IDO1, SOX2, PODXL, TOP2A, DPPA5, HESX1, FOXA2, POU5F1, FOXM1, MKI67, TFCP2L1, PLK1, KLF4, LCK, DNMT3B, TRIM22, CENPA

Column: 41598_2025_6602_MOESM7_ESM.xlsx-Day_14_TFs-Significantly_upregulated_TFs_in_each_cluster_scRNA-seq
Genes (39): RUNX1, GRHL1, L3MBTL4, ZNF761, FOXC1, IRF6, TFAP2B, KLF5, KLF8, KLF9, ELF5, BARX2, RARB, FOXP2, SIX1, GATA3, TF, ALX1, ZNF525, PRDM6, GRHL2, JDP2, ELF3, ISL1, SNAI2, NR2F2, THRB, IRX2, PRDM1, BCL11A, MSX2, TFAP2C, TP63, PPARA, PITX2, PLAGL1, ZNF765, TFAP2A, ELF1

Column: 41598_2025_6602_MOESM7_ESM.xlsx-Day_14_TFs-Unnamed_4
Genes (24): POU3F3, SOX5, ZIC1, EBF1, CREB5, ZNF536, EMX2, TF, SOX21, ARNT2, RFX4, PRDM16, FEZF1, SOX1, ZHX3, ZNF385B, ETV1, TSHZ3, ZEB1, NPAS3, NR2E1, ESR2, FOXG1, POU3F2

Column: 41598_2025_6602_MOESM7_ESM.xlsx-Day_14_TFs-Unnamed_8
Genes (18): E2F8, FOXN4, TF, POU3F3, MYBL1, SOX1, PBX4, CENPA, RFX4, ZNF367, RORB, ZNF536, FOXM1, SOX3, POU3F2, ETV5, NR2E1, E2F7

Column: 41598_2025_6602_MOESM7_ESM.xlsx-Day_14_TFs-Unnamed_12
Genes (18): PRDM6, TF, PRDM1, KLF9, OTX1, FOXC1, ZFPM2, PITX2, ISL1, SIX1, ZNF367, E2F8, ZNF732, ZNF165, ZNF331, CENPA, KLF5, MSX2

Column: 41598_2025_6602_MOESM7_ESM.xlsx-Day_14_TFs-Unnamed_16
Genes (20): ZEB2, ZIC5, NR2F1, ZNF503, ZMAT4, PAX6, SIX6, VSX2, ZIC2, PAX2, LHX9, ZNF608, SALL1, SIX3, TF, MITF, LHX2, RAX, DBX2, VAX2

Column: 41598_2025_6602_MOESM7_ESM.xlsx-Day_14_TFs-Unnamed_20
Genes (6): ZNF273, ZBED11, THAP1, TF, HES1, PA2G4

Column: 41598_2025_6602_MOESM7_ESM.xlsx-Day_14_TFs-Unnamed_24
Genes (25): XBP1, PROX1, DMRTA1, NR3C1, DMRT3, DLX5, TEAD4, JDP2, GLIS3, SIX1, ELF5, SP8, TSHZ2, DLX6, ZFHX3, TF, HEY1, HIVEP2, BNC2, NFIA, NFIB, DDIT3, BARX2, GRHL1, HOXA1

Column: 41598_2025_6602_MOESM7_ESM.xlsx-Day_14_TFs-Unnamed_28
Genes (15): SALL1, ZNF583, SOX21, ZNF420, ZNF214, TF, CENPA, ZNF202, POU3F2, ZIC5, ZNF569, SOX1, FEZF1, ZIC1, RORB

Column: 41598_2025_6602_MOESM7_ESM.xlsx-Day_14_TFs-Unnamed_32
Genes (69): STAT2, HEY1, JUN, EPAS1, IRF4, KLF6, NPAS2, KLF4, FOXO1, NFIB, FOSL1, NR3C1, MLXIP, ZNF804A, NFIL3, DDIT3, ETS1, HEY2, SKIL, ELK1, ZNF83, TF, GATA6, SALL3, SNAI2, CREB3L1, ZBTB38, AHR, FOSL2, KLF9, PLSCR1, ZNF165, ELF3, MAFG, FOXN3, ATF3, POU5F1, ZNF600, BCL11A, TFAP2A, SOHLH2, KLF5, TFAP2C, TWIST1, GATA3, ZNF845, ZNF611, KLF8, BHLHE40, BNC1, CSRNP1, CEBPD, ZNF468, ZFP42, TBX3, CEBPB, E2F4, PPARG, HOXB2, MYC, ZBTB7A, ZNF114, RUNX1, THRB, ELK3, HAND1, ELF4, SOX7, GRHL2

Column: 41598_2025_6602_MOESM7_ESM.xlsx-Day_14_TFs-Unnamed_36
Genes (33): ZNF83, RORB, ONECUT1, CUX2, ZBTB46, ZBTB7C, DLX1, TBR1, EBF2, NEUROD4, EBF3, INSM1, NHLH1, POU2F2, EMX2, ZEB1, ST18, EBF1, TSHZ3, DACH1, TF, POU4F1, KLF7, NEUROD1, CPEB1, DPF3, ONECUT2, MYT1, ASCL1, LHX9, NHLH2, FEZF1, ZNF81

Column: 41598_2025_6602_MOESM7_ESM.xlsx-Day_14_TFs-Unnamed_40
Genes (103): BCL11A, KLF4, ETS1, DNMT1, MAFG, ZNF613, ZNF598, ZNF860, ZNF322, BCL11B, ZNF165, CENPX, ZNF114, SKIL, LIN28A, NR5A2, NFE2L3, ZNF34, ZNF786, KLF9, E2F4, FLI1, FOXH1, HHEX, TERF1, TWIST2, ZNF57, INSM1, ZNF560, ESR1, CREB3L1, FOSL1, PRDM14, FOXA3, ELK3, TWIST1, POU2F3, MYC, ZNF850, NHLH2, BHLHE41, FOXN3, TFAP2C, MYRFL, FOXD3, MAFF, ZNF483, ZNF121, SP140L, ZNF468, ZNF425, BHLHE40, ZNF398, ZNF770, MLX, POU5F1, POU2F2, ZNF649, ZFP42, ZNF333, NPAS1, TF, KDM2B, ESRRB, SOHLH2, STAT5A, RARG, FOXI3, NFIA, NACC2, HMG20B, MAFB, POU3F1, IRF9, HEY2, SP110, SALL3, ONECUT1, NFIB, GLMP, CEBPZ, FOXD1, NR1H3, HMGA1, ZNF658, IRX2, NFATC1, KLF7, ZIC3, NKX1-2, TGIF1, ZFHX2, TSHZ3, NANOG, ZNF385D, MYBL2, KLF10, ZNF215, MEF2D, ZBTB2, ZNF526, PLSCR1, ETV4

Column: 41598_2025_6602_MOESM7_ESM.xlsx-Day_28_TFs-Significantly_upregulated_TFs_in_each_cluster_scRNA-seq
Genes (47): NPAS3, ZIC4, POU3F2, SOX6, ZEB1, ZNF804A, SOX3, CREB5, ETV5, SOX1, POU3F3, HOXB4, HOXD3, FOXG1, PAX3, ZNF521, GLI2, NEUROG2, TRERF1, GSX2, SOX2, ARX, ZIC1, ZNF536, NFIA, SALL4, FEZF1, MAF, SOX21, SOX5, HES5, TF, ZFPM2, CUX2, PRDM16, GLI3, DMRT1, VAX1, RFX4, LEF1, SALL3, NR2E1, AR, RFX2, PRRX1, EMX2, LMX1A

Column: 41598_2025_6602_MOESM7_ESM.xlsx-Day_28_TFs-Unnamed_4
Genes (93): POU2F2, HOXB8, MEIS3, ARX, NR1I3, LHX8, EBF1, HOXB6, PBX3, DLX6, FOXN2, SETBP1, DPF1, TF, BHLHE22, DLX5, HOXB2, POU3F4, ASCL1, ZNF713, LBX1, SOX11, PAX5, DLX2, ZFHX3, TSHZ3, ONECUT2, ZBTB7C, HMX3, KLF7, INSM2, ST18, SOX4, TSHZ1, HOXB7, OTP, HOXB5, ZSCAN9, EBF2, NHLH2, ZFHX2, EOMES, DLX1, MLXIP, MYT1, PAX8, HOXB9, SCRT2, ZNF697, LHX5, UNCX, DPF3, MYT1L, ZNF382, ZNF669, ZNF804A, NEUROG2, INSM1, POU3F1, HES6, NHLH1, NEUROG1, ZIC3, ONECUT3, PRDM13, SP9, HOXB4, POU4F1, ZBTB18, CSRNP3, ZEB1, PROX1, SCRT1, ZNF540, LHX1, SKOR2, EBF3, HDX, FEZF1, NEUROD1, OLIG3, RFX8, SCML4, ZNF583, PRDM8, SIM1, NEUROD4, TBR1, ONECUT1, HOXC4, ISL1, ZBTB46, HOXB3

Column: 41598_2025_6602_MOESM7_ESM.xlsx-Day_28_TFs-DAY_28
Genes (28): ZNF385C, TBX20, BHLHE40, SETDB2, TBX5, DBX2, MITF, BNC2, MEOX2, ESR1, CRX, FOXP2, KCNIP3, NPAS2, TF, ERG, PAX6, NR1H4, OTX2, CPEB1, AEBP1, GLIS1, MYRF, BHLHE41, MECOM, PRDM6, MYF6, TFEC

Column: 41598_2025_6602_MOESM7_ESM.xlsx-Day_28_TFs-Unnamed_12
Genes (91): OTX1, FOXC1, IRF1, ZNF525, KLF4, ELF3, GATA3, ETS2, ZNF503, RUNX2, ELF1, ATF3, ZBTB7B, KLF8, NFIB, RELB, STAT6, KLF5, SIX1, YBX3, IKZF2, SP140L, RUNX1, TFAP2C, IRX3, IRX5, BARX2, IRF6, ASCL4, ZNF385B, SP110, OSR2, GRHL1, EHF, KLF6, ZNF600, HEYL, GRHL2, RXRA, KLF9, NKX3-1, ESRRA, JUN, ZFP42, MYRFL, HES2, ZNF385D, NFE2, HOXA1, MEOX1, TP73, ZNF524, ZNF433, SP100, JDP2, GRHL3, TFAP2B, ELF5, ZNF750, TIGD2, ZBTB38, TEAD3, RARG, EEA1, FOXA1, STAT2, BCL6, BATF, CREB3L2, AHR, CEBPD, ZNF641, THRB, TFAP2A, CEBPB, PITX2, IKZF3, NR2F2, MYCL, PREB, CSRNP1, PAX9, OVOL1, ISL2, PLSCR1, ZBTB7A, TF, SP6, MAFF, ETV6, FOSL2

Column: 41598_2025_6602_MOESM7_ESM.xlsx-Day_28_TFs-Unnamed_16
Genes (31): HMX1, DBX2, LHX9, TBX20, FIGLA, MYBL1, TF, ZNF487, ZMAT4, LHX2, VSX2, RORB, EGR3, PAX2, HNF1B, DACH1, EMX1, CPEB1, SOHLH2, FEZF2, FOXI3, ZNF215, RAX, SIX6, ZIC5, TBX2, NR3C2, FOXP2, ZIC2, TBX5, VAX2

Column: 41598_2025_6602_MOESM7_ESM.xlsx-Day_28_TFs-Unnamed_20
Genes (54): MYBL2, NKX3-1, NR1H4, HOXA4, ETS2, OLIG1, TFAP2B, IRF6, IRX3, HOXA2, MXD3, GRHL1, GRHL2, ZNF850, MYB, ZNF525, EPAS1, SP6, E2F2, BARX2, IRX5, HNF4G, ELF3, IRF1, FOXQ1, HOXA5, GRHL3, EHF, SP100, BATF, SIX1, KLF5, THAP7, ZNF367, TF, ZNF750, OSR2, GATA3, CENPX, HES2, RELB, IKZF3, HEYL, HOXA3, FOXC1, ELF5, ETS1, ZNF165, E2F8, SP140L, PITX1, KLF4, RUNX1, PITX2

Column: 41598_2025_6602_MOESM7_ESM.xlsx-Day_28_TFs-Unnamed_24
Genes (32): E2F7, ETV5, ATOH1, ZNF850, FOXD1, THAP10, CENPA, ZNF442, ZNF367, ZNF530, LCORL, VSX2, NR2E1, RAX, TBX2, FOXM1, MYBL1, ZNF732, VAX2, ZNF695, ZNF519, E2F2, RORB, FEZF2, E2F8, FOXN4, MYBL2, SIX6, TF, PBX4, EMX1, MXD3

Column: 41598_2025_6602_MOESM7_ESM.xlsx-Day_28_TFs-Unnamed_28
Genes (41): ZFP42, RARB, TF, FOXC1, PAX6, IRX3, IKZF2, TP73, TFAP2B, STAT6, RFX6, PLAGL1, ZNF385B, L3MBTL4, OSR2, ZNF658, TCF7L1, NFATC2, DACH2, SOX6, DLX3, RAG1, TFAP2C, PPARG, TFAP2A, DMRTA2, MSX2, OTX1, DLX4, ELF1, ZNF135, WT1, ARID5B, FOSL2, IRX5, GRHL2, SNAI2, ELF4, IRF6, BNC2, TP63

Column: 41598_2025_6602_MOESM7_ESM.xlsx-Day_28_TFs-Unnamed_32
Genes (100): HES2, ATF3, IRF8, ZNF860, SOX15, TFCP2L1, CDX1, PRDM1, GRHL2, BHLHE40, PREB, IRX4, NFKB2, NME2, ZNF114, MSX2, ZNF662, IRF3, TBX3, ZNF581, ZFP42, ETV4, KLF4, KLF6, ETS2, TF, NKX3-1, MYPOP, EPAS1, NR0B1, MYBL2, ALX1, GATA2, PLSCR1, ZSCAN4, NAIF1, ZNF469, NFE2L3, HEY2, THRB, NR5A2, BHLHE41, FOXB1, SP100, CEBPB, STAT1, FOXA3, GATA6, ZNF563, CREB3L1, HNF4G, CSRNP1, TFAP2A, DDIT3, ATF4, LIN28A, ZNF611, RUNX1, HOXC13, YBX3, XBP1, OVOL1, SOX7, NKX1-2, MAFK, SP6, FOSL1, POU5F1, ELK3, PPARG, KLF8, ZNF488, LBX2, GATA3, ZNF578, HAND1, ETS1, TBX18, BNC1, ZBED2, FOSL2, ZNF165, SNAI2, FLI1, ISL1, ZNF468, TWIST1, ZNF646, DLX3, IRF1, GCM1, ZNF513, HOXA1, CEBPD, MYC, CENPB, ELF4, ZNF579, ZBTB47, ZNF628

Column: 41598_2025_6602_MOESM7_ESM.xlsx-Day_28_TFs-Unnamed_40
Genes (26): RORB, TFAP2D, ONECUT2, ONECUT3, MYBL1, BHLHE22, OTP, HES6, ZNF280A, THRA, NEUROD1, EBF2, LHX1, ONECUT1, ZNF491, MLXIPL, VSX1, PAX8, ATOH7, ZNF696, NHLH1, PRDM8, NEUROG2, SIM1, TF, NEUROD4

Column: 41598_2025_6602_MOESM7_ESM.xlsx-Day_28_TFs-Unnamed_44
Genes (52): SIX4, MEOX1, KLF5, TBX18, L3MBTL4, ZNF860, FOXJ1, DMRT3, DLX5, KLF8, NR3C1, DMRTA1, ELF5, ELF3, NR3C2, TEAD3, PITX1, TFCP2L1, GRHL2, MEIS2, POU2AF1, FOXA1, TSHZ2, DLX6, NFIX, KLF9, BARX2, ISL1, IKZF3, MSX2, SIX1, NFIB, MECOM, HIF3A, IKZF2, JRKL, EHF, TF, RREB1, SP8, ARID5B, HEY1, ZNF558, POU2F3, ZNF385D, BCL11B, GRHL3, GRHL1, PBX1, NFIA, RUNX1, PPARD

Column: 41598_2025_6602_MOESM7_ESM.xlsx-Day_28_TFs-Unnamed_48
Genes (33): HEY1, ELK3, JAZF1, FOXC2, ETV1, PAX6, MYRF, DACH2, MSX2, MAF, HAND2, PRDM9, CXXC5, BCL6, FOXE1, PROX1, FOXF2, CPEB1, FOXE3, SOHLH2, GLIS1, ZNF444, NANOGNB, HLF, MAFB, ZNF761, HMGA2, ZNF536, TF, NACC2, PITX3, NFIC, ZNF691

Column: 41598_2025_6602_MOESM7_ESM.xlsx-Day_28_TFs-Unnamed_52
Genes (128): BNC1, MYBL2, AR, POU5F1B, LHX6, ZNF613, SALL2, PRDM14, GLI1, PLSCR1, ZBTB9, ETV4, NFE2L1, HEY2, PRDM1, ALX1, ZNF398, MAFG, SALL3, ZNF646, ZNF488, ZNF695, ZNF860, TERF1, SKIL, TCF21, POU4F1, SOX15, ZFP42, POU4F2, NKX1-2, ZNF229, CSRNP1, ZNF444, ZNF581, FOXD1, ZNF561, TWIST2, ETV5, ERG, NFE2L3, ZNF687, ZFP92, ZBTB3, DDIT3, MAFF, VENTX, KDM2B, TWIST1, ZNF90, NANOG, MAZ, FOXI3, MYB, STAT5A, YBX1, CREB3L1, ZNF667, YBX3, TBX3, SREBF1, SOX13, FOXA1, PREB, MLX, IRX2, ZNF707, ATF5, MYC, MSGN1, FLI1, ZNF649, NR5A2, ZNF280A, TEAD4, FOSL1, ZNF367, RBPJL, HAND1, ZNF732, ESRRA, ZNF525, GATA2, ZMAT4, NME2, TGIF1, TFCP2L1, LHX8, FOXE1, CEBPZ, SOHLH2, ZNF598, ZNF528, POU2F3, ETS1, E2F7, HMGA1, ZNF114, ISL2, HHEX, ZNF416, ZNF792, CREB3L4, NR1D1, ZNF578, CENPX, ZNF560, ZNF502, ZBTB24, ZSCAN10, TFAP2C, SPIB, ZNF850, TCF24, ZNF121, POU5F1, ATF4, FOXH1, ZNF530, KLF15, CDX4, HOXC13, TF, ZNF341, SALL4, LIN28A, FOXD3, E2F1
